Source: Rummagene, which extracts columns of genes from supplementary tables. Genes are given as human symbols even where the study used another organism, and not in the table's order.

Genes (10): AFF1, C4orf36, DMP1, FAM13A, HSD17B11, HSD17B13, IBSP, KLHL8, MEPE, PTPN13
Column: fmed-12-1623367.nxml-TABLE_1-Gene

Genes (146): ABCB6, ABCG5, ADGRA3, AFF1, AKAIN1, ANAPC4, APBB2, ARHGAP15, ART3, ASB1, ATG9A, BCL2L11, BIK, BIN1, C2orf76, C4orf33, C4orf36, CCDC74B, CCT7, CFAP65, CHCHD5, CHRNG, CNGA1, CNPPD1, COX7A2L, COX7B2, CRYBB1, CXCL11, CYTIP, DCAF4L1, DEFB131A, DMP1, DNAJB7, DYSF, EIF2B4, EIF3L, ERBB4, FAM13A, FBXO36, FBXO41, FREM3, GATB, GGTLC2, GPD2, GPR17, GRHL1, GYPA, HERC5, HIC2, HNRNPD, HSD17B11, HSD17B13, IBSP, IHH, IKZF2, IL36A, ING2, ING5, INHBB, INPP4B, ITGB6, KANSL1L, KIAA0930, KLHL8, KRCC1, LAMTOR3, LIAS, LIMS2, LY75, MAFF, MAML3, MAP9, MAPK10, MBD5, MCAT, MCEE, MEPE, MGAT4A, MOB1A, MTERF4, MYL1, NAAA, NAT8, NDST3, NHEJ1, NIPAL1, NOL4, NUDT9, NUP54, OST4, PACSIN2, PAPOLG, PDCD1, PDK1, PELI1, PITPNB, PLA2G6, PLA2R1, POTEE, PPIL2, PPM1F, PPP1R7, PRDM8, PTPN13, PTPN18, PYURF, RAB11FIP5, RASL11B, REST, RETREG2, RGPD3, RHOH, RTP5, SATB2, SCARB2, SEMA4C, SERPIND1, SLC10A7, SLC23A3, SLC35G4, SLC39A10, SMIM14, SMPD4, SPAG16, SPCS3, STIM2, STOX2, TBX1, TEX261, THAP4, TMEM191C, TOB2, TOP3B, TPRKB, TRIOBP, TRMT44, TTC28, TUBA3E, TUBA4A, UNC80, VPS54, XPNPEP3, YIPF7, ZBTB49, ZFAND2B, ZNF638
Column: Data_Sheet_2.xlsx-Table_S1-Table_S1_The_results_of_TWAS_analyses_in_cross-tissue

Genes (38): AFF1, ANTXRL, ARHGEF37, ATP13A1, C4orf36, EBAG9, EFCAB6, ELFN1, HCK, HSD17B11, HSD17B13, ID1, KLHL8, MAPK10, MICALL2, MRPL17, MTARC2, NUDCD1, PARVG, PLAGL2, PLK2, PNPLA3, PTPN13, REM1, SAMM50, SERPINE3, SHC3, SHISAL1, SLC10A6, SLC44A3, SLC4A7, SNAP23, SUGP1, TM9SF4, TRAF3IP3, TRIP10, ZBTB38, ZNF253
Column: Data_Sheet_2.xlsx-Table_S2-Unnamed_2

Genes (6): AFF1, C4orf36, HSD17B11, HSD17B13, KLHL8, PTPN13
Column: Data_Sheet_2.xlsx-Table_S3-Table_S3_FUSION_identified_7_genes_that_were_significant_in_the_cross-tissue_UTMOST_analysis

Genes (7): AFF1, C4orf36, HSD17B11, HSD17B13, ID1, KLHL8, PTPN13
Column: Data_Sheet_2.xlsx-Table_S4-Unnamed_1

Genes (7): AFF1, C4orf36, HSD17B13, NUDCD1, PNPLA3, SAMM50, TRMT10A
Column: Data_Sheet_2.xlsx-Table_S5-Table_S5_MAGMA_gene-based_test_identified_7_significant_genes_associated_with_ALD; Data_Sheet_2.xlsx-Table_S5-Unnamed_2

Paper: PMC12351384
